Paper: PMC2646277
Source: Rummagene, which extracts columns of genes from supplementary tables. Genes are given as human symbols even where the study used another organism, and not in the table's order.

Column: gb-2008-9-12-r173.nxml--Left_gene
Caption: ENCs were seeded, we performed a gene/exon density simulation (see Materials and methods) for 1**4**  RefSeq genes flanking the ENCsFAM77DSIEPM2ARMD5AC11orf42PDCLLOC339745PCDH9C18orf26MTNR1BHTATIP2PROS1 (L31380 in MMU)KHDRBS2 in HAS (not annotated inMMU)PTPRJ in HAS (not annotated in MMU)
Genes (11): ASPH, C18orf54, CHORDC1, DBX1, HNMT, MMP26, PCDH20, PTGS1, RNF103, SPTSSB, UTRN

Column: gb-2008-9-12-r173.nxml--Right_gene
Genes (9): C11orf42, DYNAP, EPM2A, HTATIP2, MTNR1B, NKAIN3, PCDH9, PDCL, SI
